Paper: PMC5117513
Gene lists read by software from the paper's tables and supplementary files (Rummagene). Names were converted to human gene symbols, whatever the organism studied; row order is not kept.

Column: 12859_2016_1354_MOESM2_ESM.xlsx-Fisher_Right-sided_p-values-The_web_site_http_go_usa_gov_3kjsH_contains_the_same_information_in_more_usable_form
Genes (19): IRF2 NHLH1 PAX6 GABPA STAT1 SRF SPI1 YY1 SP1 E2F1 RREB1 PPARG ELK4 NFKB1 TFAP2A RELA ETS1 TP53 FOXF2

Column: 12859_2016_1354_MOESM2_ESM.xlsx-DAVID_p-values-The_web_site_http_go_usa_gov_3kjsH_contains_the_same_information_in_more_usable_form
Genes (20): TFAP2A RREB1 GABPA STAT1 ELK4 NFKB1 NHLH1 E2F1 SRF PPARG SP1 RORA ETS1 TP53 FOXF2 RELA PAX6 SPI1 IRF2 YY1

Column: 12859_2016_Article_1354.nxml--TF
Caption: Table 1 displays the **2**  Significant clusters on the minus strandSP1RREB1RELATFAP2ANFKB1PPARGETS1TAL1-TCF3MYC-MAXELK4GABPAFOXF2PAX6NHLH1E2F1RXRA-VDRSRFTLX1-NFIC
Genes (14): ELK4 RELA FOXF2 SRF PPARG PAX6 TFAP2A ETS1 SP1 NFKB1 NHLH1 E2F1 RREB1 GABPA
